Source: Rummagene, which extracts columns of genes from supplementary tables. Genes are given as human symbols even where the study used another organism, and not in the table's order.

Genes (14): AARS1 ATP7A BSCL2 DCTN1 DYNC1H1 HSPB1 HSPB3 HSPB8 IGHMBP2 PLEKHG5 REEP1 SLC5A7 TRPV4 VAPB
Column: v1.xml-Table_1-Gene

Paper: PMC4351714
